Gene lists read by software from the paper's tables and supplementary files (Rummagene). Names were converted to human gene symbols, whatever the organism studied; row order is not kept.

Genes (10): DHX58 TMSB4X RNASE2 TPT1 CSRP1 ZC3HAV1L DDX17 OGN TLR8 TFRC
Column: 12094_2022_2782_MOESM1_ESM.docx-0-RBPs
Caption: Supplementary file1 (DOCX 3062 KB)

Paper: PMC8830953
